Paper: PMC9654955
Source: Rummagene, which extracts columns of genes from supplementary tables. Genes are given as human symbols even where the study used another organism, and not in the table's order.

Column: cells-11-03394.nxml--Gene
Caption: are implicated as a tumor suppressor gene in at least one type of cancer (**Table 2**)  The list of top 10 underexpressed tumor suppressor candidate protein-coding transcripts in MCL casesUBXN1HNRNPFPPP1R15AHNRNPA1THRAP3LAPTM5DDB1RPL7APIK3IP1DDIT4
Genes (10): DDB1, DDIT4, HNRNPA1, HNRNPF, LAPTM5, PIK3IP1, PPP1R15A, RPL7A, THRAP3, UBXN1
